Gene lists read by software from the paper's tables and supplementary files (Rummagene). Names were converted to human gene symbols, whatever the organism studied; row order is not kept.

Genes (261): ACKR1, ACP3, ADAM18, ADAMTS4, ADCYAP1, ADORA3, ALOX15B, ALOX5, AMHR2, ANGPTL4, ANKRD34C, AOX1, APCDD1L, AQP4, AQP9, ARC, AREG, ASB14, ASGR2, ASPN, ATP1B4, ATRNL1, B3GALT5, BATF, BDNF, BRINP1, C11orf91, C14orf132, C1QB, C1QC, C1orf105, C3, CA3, CCL13, CCL18, CCR1, CD163, CD163L1, CD177, CD209, CD300C, CD300E, CD5L, CDC50B, CDH8, CEACAM4, CEBPD, CENPA, CGA, CHI3L1, CHI3L2, CHRDL2, CLEC4D, CLEC4E, CLEC4G, COL10A1, COL9A1, COMP, CORIN, CR1, CRACD, CREG2, CRISPLD1, CSF3, CSRNP1, CST2, CTSC, CUX2, CX3CR1, CXCL2, CXCL6, CXCL8, CXCR1, CYP4B1, DHRS7C, DLGAP1, DNAJC22, EDN3, EREG, ESM1, ETNPPL, F13A1, F2RL3, F5, FAM133A, FAT3, FCER1A, FCER1G, FCGBP, FCN3, FGF5, FGR, FIBCD1, FKBP5, FNDC1, FOLR3, FOS, FOSL1, FPR1, FPR2, FRZB, GADL1, GDF6, GPR183, GPR3, GPR61, GPR84, GRIA3, HAMP, HAPLN1, HCK, HK3, HOPX, HRK, HS3ST5, HSPA6, HTR2B, IFI30, IGSF23, IL10, IL18R1, IL1R2, IL20RA, IL2RA, IL31RA, IL33R, IL6, INHBE, ITIH2, KCNIP1, KIF1A, KRT32, LAMP5, LCN10, LCN15, LCN6, LEFTY2, LHCGR, LILRA5, LILRA6, LILRB2, LILRB3, LIPG, LRG1, LRRC25, LYPD1, LYVE1, MAFF, MAP3K7CL, MARCO, MCEMP1, MEFV, MGST1, MKRN2OS, MMP9, MS4A4A, MT1A, MT1M, MT1X, MT2A, MYC, MYCN, MYH6, MYL1, NDP, NFAM1, NLRP6, NPPA, NPTX2, OIT3, OSM, OSMR, PADI4, PALM3, PDK4, PENK, PITX3, PLA2G2A, PPP2R2B, PRND, PROK2, PRSS35, PTHLH, PTX3, RARRES1, RASD1, RASEF, RASL11B, RETN, RFPL4A, RGS1, RGS4, RNASE2, RTL3, RYR3, S100A12, S100A8, S100A9, SAA1, SACK1B, SCG2, SECTM1, SERPINA1, SERPINA3, SERPINA5, SERPINE1, SEZ6L, SFRP4, SGPP2, SH2D5, SHISA2, SIGLEC10, SIGLEC12, SIGLEC14, SIGLEC7, SIGLEC9, SIK1, SIRPB2, SLA, SLAMF8, SLC11A1, SLC1A7, SLC22A16, SLC25A48, SLC38A8, SLC44A5, SLCO4A1, SLITRK4, SOCS1, SOCS3, SP6, SRRM4, STEAP4, STXBP2, SYNPR, SYTL5, TCF24, THEMIS2, TLR2, TMEFF2, TMEM130, TMEM74, TMT1B, TNFSF14, TNMD, TOGARAM2, TREM1, TREML2, TRIL, TSPEAR, TUBA3C, TUBA3D, TUBA3E, UCHL1, UCMA, UNC80, VGLL2, VSIG4, VSTM2L, WWC1, ZFP36
Column: Supplementaryfile1.xlsx-Table_S3-Table_S3_271_differentially_expressed_genes_DEGs_with_log2_fold_change_2_and_FDR_0_05

Genes (20): ATP1B4, CA3, COMP, CUX2, ESM1, FPR2, IL33R, MCEMP1, MT1A, MYL1, RASD1, S100A12, S100A8, S100A9, SERPINA3, SEZ6L, SFRP4, SLCO4A1, UNC80, VGLL2
Column: Supplementaryfile1.xlsx-Table_S4-Table_S4_Features_in_each_algorithm_combinations

Paper: PMC12209200
